Paper: PMC9584354
Gene lists read by software from the paper's tables and supplementary files (Rummagene). Names were converted to human gene symbols, whatever the organism studied; row order is not kept.

Column: ott-15-1273.nxml--Group
Caption: in both temporal and spatial expression patterns.25 These genes, as described in details in **Table 1**  Overview of PAX Transcription FactorsPAX1OPPAX2Partial HDPAX3PAX4HD
Genes (7): HTT, PAX5, PAX6, PAX7, PAX8, PAX9, ST6GALNAC4

Column: ott-15-1273.nxml--Gene
Caption: in both temporal and spatial expression patterns.25 These genes, as described in details in **Table 1**  Overview of PAX Transcription FactorsPAX1OPPAX2Partial HDPAX3PAX4HD
Genes (5): HTT, PAX1, PAX2, PAX3, PAX4
